Paper: PMC11354308
Source: Rummagene, which extracts columns of genes from supplementary tables. Genes are given as human symbols even where the study used another organism, and not in the table's order.

Column: ijms-25-08597.nxml-Table_1-Gene_Name
Genes (8): CCNB1, KRT6A, CLU, NPPB, CDK1, BCL6, GAPDH, CASP9
